Paper: PMC8345398
Source: Rummagene, which extracts columns of genes from supplementary tables. Genes are given as human symbols even where the study used another organism, and not in the table's order.

Column: ijerph-18-07916.nxml--Category
Caption: = −0.51, p = 0.61, pB = 1.0, α = 0.05; pB—Bonferroni-adjusted p value (**Table 2**)  The combined number of shifts per studied group for all categories, 9 outliers not includedC1C2C3C4C5C6C7C8C0SUM
Genes (6): C3, C7, C6, C5, C2, C4A
